Paper: PMC8831944
Source: Rummagene, which extracts columns of genes from supplementary tables. Genes are given as human symbols even where the study used another organism, and not in the table's order.

Column: JCMM-26-1264.nxml--Gene
Caption: targeted gene expression and normalized to GAPDH expression. Primer sequences were listed in Table **1**  Primers used for quantitative real‐time PCR and MeRIP‐qPCRMETTL3METTL14WTAPFTOALKBH5TLR4GAPDH
Genes (7): ALKBH5, FTO, GAPDH, METTL14, METTL3, TLR4, WTAP
